Source: Rummagene, which extracts columns of genes from supplementary tables. Genes are given as human symbols even where the study used another organism, and not in the table's order.

Genes (36): AKAP6, ANTXR1, BTNL2, CDK2, DENND1B, GSDMA, GSDMB, HLA-DOA, HLA-DPB1, HLA-DQA1, HLA-DQA2, HLA-DQB1, HLA-DRA, HNMT, IKZF3, IKZF4, IL2RB, IL33, IL33R, IL6R, LRRC32, NOTCH4, NRG1, ORMDL3, PBX2, PTCHD3, RAD50, RORA, SLC30A8, SMAD3, STARD3, TSBP1, TSLP, USP38, WDR36, ZPBP2
Column: aair-11-170-s002.xls-aair-11-170-s002-Unnamed_5
Caption: 35 loci that were significant in at least 1 study (Tables 2 and 3, **Supplementary Tables S2**)  Supplementary Table S2Asthma susceptibility SNPs that met criteria for genome-wide significance in either discovery or combined stage in each GWAS

Genes (78): ABCF1, ADAMTS4, ADORA1, ATAT1, ATP6V1G2, BACH2, BTNL2, C6orf136, CAMK4, CCHCR1, CD247, CDHR3, CDK12, CDSN, CLEC16A, CSF3, D2HGDH, DDR1, EQTN, ERBB2, FBXL20, FLOT1, GNL1, GRM4, GSDMA, GSDMB, HLA-DQA1, HLA-DRA, IKZF3, IL13, IL18R1, IL18RAP, IL1R1, IL2RB, IL33, IL33R, IL36R, IRF1, LPP, LRRC32, LRRC3C, MED1, MED24, MICB, NDFIP1, ORMDL3, PEX14, PGAP3, PNMT, PPP1R18, PPP1R1B, PSMD3, PSORS1C1, RAD50, RAD51B, RANBP6, RORA, RTP2, SLC22A5, SLC25A46, SLC9A4, SMAD3, STARD3, STAT6, TAP2, TCAP, TLR1, TMEM232, TNFSF4, TPD52L3, TRIM26, TSLP, TUBB, WDR36, ZNF652, ZPBP2, ZSCAN23, ZSCAN31
Column: aair-11-170-s003.xls-aair-11-170-s003-Unnamed_6
Caption: significant in at least 1 study (Tables 2 and 3, Supplementary Tables S2 and **S3**)  Supplementary Table S3Asthma susceptibility SNPs that met criteria for genome-wide significance in meta-analyses

Paper: PMC6340805
